Paper: PMC9676197
Source: Rummagene, which extracts columns of genes from supplementary tables. Genes are given as human symbols even where the study used another organism, and not in the table's order.

Column: main.nxml--Gene_Symbol
Caption: corrected for false discovery were performed for methylation sites of the top 20 targets. **Table 3**  Differential methylation sites between GWI and HVCACHEAKR1A1AKR1B1AKR1B10AKR1B15AKR1C1AKR1C2AKR1CL1AKR1D1AKR1E2AKR7A3ALOX15ALPLARCA14HTR1EMAOAMAOBMIFMMP2PLA2G12APLA2G15PLA2G16PLA2G1BPLA2G2FPLA2G3PLA2G4CPLA2G4DPLA2G5PLA2G6PLA2G7PLA2R1PTGS1RAC1RORA
Genes (35): MAOA PLA2G15 PLA2G7 AKR1B10 AKR1C2 AKR1A1 AKR1E2 PTGS1 MAOB PLA2G2F RAC1 AR AKR1D1 PLA2G3 ALOX15 ALPL HTR1E MIF PLA2G4D AKR1B15 MMP2 PLA2G1B PLA2G12A PLAAT3 ACHE PLA2G5 PLA2G6 AKR1B1 PLA2R1 AKR7A3 CA14 PLA2G4C AKR1C1 AKR1C8 RORA

Column: main.nxml--Target
Genes (19): CES1 CA2 RAC1 NOS2 RORA PTGS1 MIF BCL2A1 CA14 MMP2 ACHE ALPL ALOX5 MAOB HTR1E PRB1 MAOA ALOX15 AR
